Paper: PMC10360603
Gene lists read by software from the paper's tables and supplementary files (Rummagene). Names were converted to human gene symbols, whatever the organism studied; row order is not kept.

Column: mmc1.docx-1-Gene
Caption: Multimedia component 1
Genes (10): BMP1, TRIM55, NDRG1, PRKX, TSLP, SEMA3G, MCHR1, TMSB4Y, SHC1, SEMA6D
